Paper: PMC2781755
Gene lists read by software from the paper's tables and supplementary files (Rummagene). Names were converted to human gene symbols, whatever the organism studied; row order is not kept.

Column: btp517_bioinf-2009-0193-File015.xls-Sheet1-Table_S6_The_centrality_values_for_the_kino-phosphatome_network_computed_with_CentiScaPe
Caption: [Supplementary Data]
Genes (421): AAK1 ABL1 ACP1 ACVR1 ACVR1B AKT1 AKT2 AKT3 ATM AURKA AURKB BCR BLK BMPR1B BMPR2 BMX BRAF BTK BUB1 BUB1B CAMK2A CAMK2B CAMK2D CAMK2G CAMKK2 CDC25A CDC25B CDC25C CDC7 CDK11A CDK13 CDK14 CDK16 CDK17 CDK2 CDK4 CDK5 CDK6 CDK7 CDKN3 CHEK1 CHEK2 CHUK CILK1 CIT CSF1R CSK CSNK1A1 CSNK1D CSNK1E CSNK1G2 CSNK2A1 CSNK2A2 CTDP1 DAPK1 DAPK2 DCLK1 DSTYK DUSP1 DUSP10 DUSP4 DUSP6 DUSP9 EEF2K EGFR EIF2AK2 EPHA2 EPHB2 ERBB2 ERBB3 FGFR1 FGR FLT1 FYN GRK2 GRK6 GSK3A GSK3B HCK HSPB8 ID1 IGF1R IKBKB ILK INSR IRAK1 ITK JAK1 JAK2 JAK3 KDR KIT LATS1 LCK LIMK1 LIMK2 LTK LYN MAP2K1 MAP2K3 MAP2K4 MAP2K5 MAP2K6 MAP2K7 MAP3K1 MAP3K10 MAP3K11 MAP3K12 MAP3K14 MAP3K20 MAP3K3 MAP3K4 MAP3K5 MAP3K7 MAP3K8 MAP3K9 MAP4K1 MAP4K4 MAP4K5 MAPK1 MAPK10 MAPK11 MAPK12 MAPK13 MAPK14 MAPK3 MAPK4 MAPK6 MAPK7 MAPK8 MAPK9 MAPKAPK2 MAPKAPK3 MAPKAPK5 MARK1 MARK2 MARK3 MARK4 MAST1 MAST2 MAST3 MATK MELK MERTK MET MINK1 MKNK1 MKNK2 MOS MST1R MTOR MUSK MYLK MYLK2 MYO3A NEK1 NEK11 NEK2 NEK3 NEK4 NEK6 NEK7 NEK8 NEK9 NLK NPR1 NPR2 NTRK1 NTRK2 NTRK3 NUAK1 NUAK2 NUDT14 NUDT5 OBSCN OCRL OXSR1 PAK1 PAK2 PAK3 PAK4 PAK5 PAK6 PASK PBK PDGFRA PDGFRB PDK1 PDK2 PDK3 PDP1 PDPK1 PFKFB1 PFKFB2 PHACTR3 PHKG1 PHKG2 PIK3R4 PIM1 PINK1 PKMYT1 PKN1 PKN2 PLK1 PLK3 PLK4 PMPCA PPEF1 PPFIA1 PPFIA2 PPFIA3 PPFIBP1 PPM1A PPM1B PPM1F PPM1G PPM1L PPP1CA PPP1CB PPP1CC PPP1R10 PPP1R11 PPP1R12A PPP1R12B PPP1R14A PPP1R14B PPP1R15B PPP1R1A PPP1R1B PPP1R2 PPP1R3A PPP1R3C PPP1R3D PPP1R8 PPP1R9A PPP1R9B PPP2CA PPP2CB PPP2R1A PPP2R1B PPP2R2A PPP2R2B PPP2R2C PPP2R2D PPP2R3A PPP2R3B PPP2R5A PPP2R5B PPP2R5C PPP2R5D PPP2R5E PPP3CA PPP3CC PPP3R1 PPP4C PPP4R1 PPP5C PPP6C PRKAA1 PRKAA2 PRKACA PRKACB PRKACG PRKCA PRKCB PRKCD PRKCE PRKCG PRKCH PRKCI PRKCQ PRKCZ PRKD1 PRKD2 PRKD3 PRKDC PRKG1 PRKG2 PRKX PRP4K PSPH PSTPIP1 PTEN PTK2 PTK2B PTK6 PTP4A1 PTP4A2 PTP4A3 PTPA PTPN1 PTPN11 PTPN12 PTPN13 PTPN18 PTPN2 PTPN21 PTPN22 PTPN3 PTPN5 PTPN6 PTPN7 PTPRA PTPRB PTPRC PTPRCAP PTPRD PTPRE PTPRF PTPRG PTPRJ PTPRK PTPRM PTPRO PTPRR PTPRS PTPRU PTPRZ1 RAF1 RASA1 RET RIOK3 RIPK1 RIPK2 RIPK3 RIPK4 RNGTT ROCK1 ROCK2 ROR1 ROR2 ROS1 RPS6KA1 RPS6KA2 RPS6KA3 RPS6KA4 RPS6KA5 RPS6KA6 RPS6KB1 RPS6KB2 RYK SCYL1 SET SGK1 SGK2 SGK3 SIK2 SIRPA SLK SMG1 SNRK SRC SRPK1 SRPK2 SSH3 STK10 STK11 STK16 STK17A STK17B STK24 STK25 STK3 STK35 STK36 STK38 STK38L STK39 STK4 STYXL1 SYK SYNJ1 TAF1 TAF1L TAOK1 TAOK2 TAOK3 TBK1 TEC TEK TESK1 TESK2 TGFBR1 TGFBR2 TIE1 TLK1 TLK2 TNIK TNK1 TNK2 TNNI3K TNS2 TRIB1 TRIB2 TRIB3 TRIM24 TRIM28 TRIM33 TRIO TRRAP TSSK1B TSSK2 TSSK3 TSSK4 TSSK6 TTK TTN TXK TYK2 TYRO3 UHMK1 ULK1 ULK2 VRK1 VRK2 WEE1 WNK1 WNK2 WNK4 YES1 ZAP70

Column: btp517_bioinf-2009-0193-File016.xls-Foglio1-Table_S7_The_kino-phosphatome_sub-network_consisting_of_97_nodes_82_kinases_and_15_phosphatases_and_962_interactions
Caption: [Supplementary Data]
Genes (97): ABL1 AKT1 ATM AURKA BCR BMPR1B BTK CAMK2G CAMKK2 CDC25A CDC25C CDK2 CDK4 CDK5 CDK7 CHEK2 CHUK CSNK1D CSNK1G2 CSNK2A1 CSNK2A2 EGFR EPHB2 ERBB2 FGFR1 FYN GRK2 GSK3A GSK3B ID1 IGF1R IKBKB INSR IRAK1 JAK2 KIT LCK LTK LYN MAP2K1 MAP2K4 MAP3K1 MAP3K11 MAP3K12 MAP3K3 MAP3K5 MAP3K7 MAP4K1 MAP4K4 MAPK1 MAPK10 MAPK14 MAPK3 MAPK8 MAPK9 MINK1 OXSR1 PAK1 PAK2 PDGFRB PDPK1 PPFIA1 PPP1CA PPP1CC PPP1R14A PPP2CA PPP2R1A PPP2R1B PRKACA PRKACB PRKCA PRKCB PRKCD PRKCZ PRKDC PRKG1 PTEN PTK2 PTK2B PTPN1 PTPN11 PTPN6 PTPRC RAF1 RASA1 RPS6KA3 RPS6KB1 SGK1 SRC SRPK1 STK11 STK39 TGFBR1 TNIK TNK2 WEE1 ZAP70

Column: btp517_bioinf-2009-0193-File013.xls-Foglio1-Table_S4_The_Kino-Phosphatome_Network_consisting_of_only_known_interactions_between_human_protein_kinases_and_phosphatases
Caption: [Supplementary Data]
Genes (544): AAK1 ABL1 ABL2 ACP1 ACP2 ACP3 ACP4 ACP5 ACP6 ACVR1 ACVR1B ACVR2A ACVR2B ACVRL1 AKT1 AKT2 AKT3 ALK ALPL AMHR2 ANP32A ARAF ATM ATR AURKA AURKB AURKC AXL BCKDK BCR BLK BMPR1A BMPR1B BMPR2 BMX BRAF BRD2 BRD3 BRD4 BRSK1 BRSK2 BTK BUB1 BUB1B CALCOCO1 CAMK1 CAMK1D CAMK2A CAMK2B CAMK2D CAMK2G CAMK4 CAMKK1 CAMKK2 CASK CDC25A CDC25B CDC25C CDC42BPA CDC7 CDK11A CDK12 CDK13 CDK14 CDK16 CDK17 CDK19 CDK2 CDK20 CDK3 CDK4 CDK5 CDK6 CDK7 CDK8 CDK9 CDKL1 CDKL2 CDKL5 CDKN3 CHEK1 CHEK2 CHUK CILK1 CIT CLK1 CLK2 CLK3 CLK4 CSF1R CSK CSNK1A1 CSNK1D CSNK1E CSNK1G1 CSNK1G2 CSNK1G3 CSNK2A1 CSNK2A2 CTDP1 CTDSPL DAPK1 DAPK2 DAPK3 DCLK1 DDR1 DDR2 DMPK DSTYK DUSP1 DUSP10 DUSP16 DUSP19 DUSP2 DUSP22 DUSP3 DUSP4 DUSP5 DUSP6 DUSP7 DUSP8 DUSP9 DUT DYRK1A DYRK1B DYRK2 DYRK3 EEF2K EGFR EIF2AK1 EIF2AK2 EIF2AK3 EIF2AK4 ENPP1 EPHA1 EPHA2 EPHA3 EPHA4 EPHA5 EPHA8 EPHB1 EPHB2 EPHB3 EPHB4 EPHB6 ERBB2 ERBB3 ERBB4 ERN1 FBP1 FBP2 FCRL3 FER FES FGFR1 FGFR2 FGFR3 FGFR4 FGR FHIT FLT1 FLT3 FLT4 FYN G6PC1 GAK GRK1 GRK2 GRK3 GRK4 GRK5 GRK6 GSK3A GSK3B GUCY2C HCK HIPK2 HIPK3 HSPB8 IGBP1 IGF1R IKBKB IKBKE ILK ILKAP INPP5D INPPL1 INSR INSRR IRAK1 IRAK2 IRAK3 IRAK4 ITK JAK1 JAK2 JAK3 KALRN KDR KIT KSR1 KSR2 LATS1 LATS2 LCK LIMK1 LIMK2 LMTK1 LMTK2 LRRK1 LTK LYN MAP2K1 MAP2K2 MAP2K3 MAP2K4 MAP2K5 MAP2K6 MAP2K7 MAP3K1 MAP3K10 MAP3K11 MAP3K12 MAP3K13 MAP3K14 MAP3K2 MAP3K20 MAP3K3 MAP3K4 MAP3K5 MAP3K6 MAP3K7 MAP3K8 MAP3K9 MAP4K1 MAP4K2 MAP4K3 MAP4K4 MAP4K5 MAPK1 MAPK10 MAPK11 MAPK12 MAPK13 MAPK14 MAPK15 MAPK3 MAPK4 MAPK6 MAPK7 MAPK8 MAPK9 MAPKAPK2 MAPKAPK3 MAPKAPK5 MARK1 MARK2 MARK3 MARK4 MAST1 MAST2 MAST3 MATK MELK MERTK MET MINK1 MKNK1 MKNK2 MOS MST1R MTOR MUSK MYLK MYLK2 MYO3A NEK1 NEK11 NEK2 NEK3 NEK4 NEK6 NEK7 NEK8 NEK9 NLK NPR1 NPR2 NTRK1 NTRK2 NTRK3 NUAK1 NUAK2 NUDT14 NUDT5 OBSCN OCRL OXSR1 PAK1 PAK2 PAK3 PAK4 PAK5 PAK6 PASK PBK PDGFRA PDGFRB PDK1 PDK2 PDK3 PDP1 PDPK1 PFKFB1 PFKFB2 PHACTR3 PHKG1 PHKG2 PIK3R4 PIM1 PINK1 PKMYT1 PKN1 PKN2 PLK1 PLK3 PLK4 PMPCA PPEF1 PPFIA1 PPFIA2 PPFIA3 PPFIBP1 PPM1A PPM1B PPM1F PPM1G PPM1L PPP1CA PPP1CB PPP1CC PPP1R10 PPP1R11 PPP1R12A PPP1R12B PPP1R14A PPP1R14B PPP1R15B PPP1R1A PPP1R1B PPP1R2 PPP1R3A PPP1R3C PPP1R3D PPP1R8 PPP1R9A PPP1R9B PPP2CA PPP2CB PPP2R1A PPP2R1B PPP2R2A PPP2R2B PPP2R2C PPP2R2D PPP2R3A PPP2R3B PPP2R5A PPP2R5B PPP2R5C PPP2R5D PPP2R5E PPP3CA PPP3CC PPP3R1 PPP4C PPP4R1 PPP5C PPP6C PRKAA1 PRKAA2 PRKACA PRKACB PRKACG PRKCA PRKCB PRKCD PRKCE PRKCG PRKCH PRKCI PRKCQ PRKCZ PRKD1 PRKD2 PRKD3 PRKDC PRKG1 PRKG2 PRKX PRP4K PSPH PSTPIP1 PTEN PTK2 PTK2B PTK6 PTP4A1 PTP4A2 PTP4A3 PTPA PTPN1 PTPN11 PTPN12 PTPN13 PTPN18 PTPN2 PTPN21 PTPN22 PTPN3 PTPN5 PTPN6 PTPN7 PTPRA PTPRB PTPRC PTPRCAP PTPRD PTPRE PTPRF PTPRG PTPRJ PTPRK PTPRM PTPRO PTPRR PTPRS PTPRU PTPRZ1 RAF1 RASA1 RET RIOK3 RIPK1 RIPK2 RIPK3 RIPK4 RNGTT ROCK1 ROCK2 ROR1 ROR2 ROS1 RPS6KA1 RPS6KA2 RPS6KA3 RPS6KA4 RPS6KA5 RPS6KA6 RPS6KB1 RPS6KB2 RYK SCYL1 SET SGK1 SGK2 SGK3 SIK2 SIRPA SLK SMG1 SNRK SRC SRPK1 SRPK2 SSH3 STK10 STK11 STK16 STK17A STK17B STK24 STK25 STK3 STK35 STK36 STK38 STK38L STK39 STK4 STRADA STRADB STYXL1 SYK SYNJ1 TAF1 TAF1L TAOK1 TAOK2 TAOK3 TBK1 TEC TEK TESK1 TESK2 TGFBR1 TGFBR2 TIE1 TLK1 TLK2 TNIK TNK1 TNK2 TNNI3K TNS2 TRIB1 TRIB2 TRIB3 TRIM24 TRIM28 TRIM33 TRIO TRRAP TSSK1B TSSK2 TSSK3 TSSK4 TSSK6 TTK TTN TXK TYK2 TYRO3 UHMK1 ULK1 ULK2 VRK1 VRK2 WEE1 WNK1 WNK2 WNK4 YES1 ZAP70
